Paper: PMC9440259
Source: Rummagene, which extracts columns of genes from supplementary tables. Genes are given as human symbols even where the study used another organism, and not in the table's order.

Column: 41420_2022_1165_MOESM2_ESM.xlsx-TSA_Upstream-2000-2022_QIAGEN_All_rights_reserved
Caption: The effects of pStat3 inhibition on in vitro ADM were studied using LLL1**2**  Supplemental Table 3
Genes (1411): ABCA1, ABCA4, ABCB6, ABCD1, ABCG1, ACACB, ACE2, ACKR1, ACKR2, ACOX1, ACSL3, ACSL4, ACSL5, ACSS2, ACTB, ACTC1, ACTL6A, ACTN4, ACVR1, ACVR1C, ACVR2A, ACVRL1, ADAM10, ADAM12, ADAM17, ADAMTS12, ADAMTS18, ADCYAP1, ADIPOQ, ADM, ADORA3, ADRA2B, ADRB3, AGER, AGRN, AGT, AGTR1, AHCY, AHI1, AHR, AIM2, AIMP1, AIP, AIRE, AKR1B1, AKT1, ALDH2, ALK, ALOX15, ANGPT1, ANXA1, APC, APEX1, APLNR, APOA1, APOE, APOL1, APP, AR, AREG, ARF1, ARHGAP1, ARHGAP21, ARHGDIG, ARID1A, ARID2, ARID4A, ARNT, ARNT2, ARRB1, ARRDC3, ARSA, ASCL1, ASF1A, ASIP, ASXL1, ASXL2, ATAD3A, ATE1, ATF1, ATF2, ATF6, ATG7, ATIC, ATN1, ATOH1, ATP1A1, ATP2A2, ATP2B2, ATP7B, ATP8A2, ATP8B1, ATXN1, AURKA, BACH2, BAG1, BAIAP2, BARD1, BCL11B, BCL2L11, BCL3, BCL6, BCOR, BDKRB2, BDNF, BGN, BHLHE40, BIRC2, BLM, BMAL1, BMP10, BMP2, BMP4, BMP6, BMP7, BMPER, BMPR1A, BMPR1B, BMPR2, BNIP3L, BPIFA1, BRCA1, BRD2, BRD7, BRS3, BSCL2, BSG, BTG2, BTNL2, BUB3, C1QL3, C3, C5, C7, C9, CA4, CA9, CACNA1H, CACNA2D1, CALCA, CAMK1, CAMK2D, CAMK4, CAMKK2, CAMP, CARM1, CASR, CASZ1, CAT, CAV1, CAV3, CBFB, CBX1, CBX2, CBX3, CBX5, CBX7, CCDC3, CCDC88A, CCKBR, CCL11, CCL2, CCL5, CCN1, CCN2, CCN6, CCNC, CCND1, CCNE1, CCNH, CD209, CD300LF, CD36, CD38, CDC20, CDC27, CDC73, CDH11, CDH4, CDK1, CDK19, CDK2, CDK4, CDK8, CDKN1A, CDKN2A, CDKN3, CDR2, CDX1, CDX2, CEACAM1, CEBPA, CEBPB, CEBPD, CEBPE, CELA2A, CELF1, CFB, CFH, CFTR, CHAF1A, CHCHD2, CHD1, CHD4, CHD8, CHEK1, CHEK2, CHFR, CHI3L1, CHUK, CIC, CIDEC, CIITA, CIP2A, CISD2, CISH, CITED2, CKAP2L, CKS1B, CKS2, CLEC10A, CLEC12A, CLEC4G, CLEC7A, CLOCK, CNOT6, CNOT6L, CNR1, CNTF, COCH, COL1A1, COL4A3, COL5A1, COL6A1, COLQ, COMMD1, COP1, COPS5, CORT, CREB1, CREB3L3, CREBBP, CREM, CRHR2, CRTC1, CRX, CRY1, CSF1, CSF2, CSF3, CSF3R, CSHL1, CSNK2A1, CTCF, CTF1, CTNNB1, CTNNBIP1, CTSG, CUL3, CUX1, CX3CL1, CXCL1, CXCL2, CXCL3, CXCL8, CYBB, CYP19A1, CYP1A1, CYP1A2, CYP1B1, CYP27A1, CYP2C9, CYP2E1, CYP51A1, DACH1, DAND5, DAXX, DBI, DBP, DCC, DCN, DDB2, DEK, DGAT1, DHX36, DIABLO, DICER1, DIO2, DIO3, DKK1, DLC1, DLL1, DLX4, DMD, DMRT1, DNAJB4, DNASE2, DNM1, DNM1L, DNMT1, DNMT3A, DNMT3B, DOK1, DPPA3, DPY30, DRD2, DSCAM, DSCAML1, DTNBP1, DUOXA1, DUSP1, DUSP11, DUSP4, DUSP5, DVL2, DYRK1A, DYSF, E2F1, E2F2, E2F3, E2F4, E2F6, E2F7, E2F8, EBF1, EBF2, EBI3, EDA, EDAR, EDN1, EED, EFNA1, EFNA2, EFNA3, EFNA4, EFNA5, EGF, EGFR, EGLN1, EGR1, EGR2, EHF, EHMT1, EIF2A, EIF2AK2, EIF3E, EIF4E, EIF4G1, EIF4G2, ELAVL1, ELOVL3, ELOVL5, EMD, EMX2, EN1, ENPP2, EOMES, EP300, EP400, EPAS1, EPCAM, EPHB4, EPO, ERBB2, ERBB3, ERBB4, ERF, ERG, ERO1A, ESR1, ESR2, ESRRA, ESRRB, ESRRG, ETS2, ETV1, ETV5, EWSR1, EXT1, EZH2, F2, F2R, F2RL1, F3, F7, FANCC, FBXO2, FBXO32, FCGR2A, FECH, FEV, FFAR1, FFAR3, FGF1, FGF10, FGF19, FGF2, FGF23, FGF8, FGFR1, FGFR2, FGFR3, FGFR4, FH, FHL2, FKBP10, FKBP5, FLT1, FLT3, FMR1, FOS, FOSB, FOSL1, FOSL2, FOXA1, FOXA2, FOXA3, FOXC1, FOXC2, FOXG1, FOXI1, FOXL2, FOXM1, FOXO1, FOXO3, FOXO4, FOXP1, FOXP3, FOXP4, FREM2, FSHR, FTO, FURIN, FZD8, FZD9, G3BP1, G6PD, GAB1, GAB2, GADD45A, GADD45B, GADD45G, GAL3ST1, GALNT6, GAS2L3, GATA1, GATA2, GATA3, GATA4, GATA6, GBP1, GBX2, GCG, GCGR, GDF11, GDF2, GDNF, GFAP, GFI1, GHRH, GHRL, GIP, GJA1, GJB6, GLI1, GLI2, GLI3, GLIS2, GLRX, GMNN, GNA11, GNA14, GNA15, GNAQ, GNAS, GNB1, GNB2, GNL3, GNRH1, GON4L, GPD1, GPR37, GPR55, GPS2, GRB2, GRHL2, GRIN1, GRIN3A, GRIP1, GRK2, GRN, GSE1, GSR, GSTA4, GSTP1, GTF2IRD1, H2AZ1, H3C6, H4C3, HAVCR1, HBB, HBEGF, HCAR2, HCFC1, HCK, HDAC1, HDAC11, HDAC2, HDAC3, HDAC4, HDAC8, HELLS, HES1, HES5, HES6, HEXIM1, HEY1, HEY2, HEYL, HFE, HGF, HHEX, HIF1A, HIF3A, HINT1, HIPK2, HLX, HMGA1, HMGN1, HMOX1, HMX2, HNF1A, HNF1B, HNF4A, HNRNPA2B1, HNRNPAB, HNRNPK, HNRNPU, HOXA1, HOXA10, HOXB13, HOXC6, HOXC8, HOXD10, HOXD8, HRAS, HRG, HRH3, HSD11B1, HSD17B4, HSF1, HSP90AA1, HSPA9, HSPB1, HSPB6, HSPBP1, HSPD1, HSPG2, HTATIP2, HTT, HYAL1, ID1, ID2, ID3, IDH1, IFI16, IFIH1, IFNA14, IFNA2, IFNAR1, IFNB1, IFNG, IFNGR1, IFNL1, IFNLR1, IGF1, IGF2, IGF2BP2, IGFBP2, IGFBP5, IGFBP7, IHH, IKBKB, IKBKE, IKBKG, IKZF1, IL10, IL10RA, IL13, IL15, IL17A, IL17C, IL17RA, IL1A, IL1B, IL1R1, IL2, IL21, IL22, IL22RA1, IL25, IL3, IL31, IL32, IL33, IL4, IL4R, IL5, IL6, IL6ST, ILF2, ILF3, ING1, INHA, INHBA, INS, INSIG1, INSIG2, INSR, IRF1, IRF2, IRF3, IRF4, IRF6, IRF7, IRF9, IRGM, IRS1, IRS2, ISL1, ITGA1, ITGB1, ITIH2, ITPR2, JAG1, JAK1, JAK2, JMJD1C, JUN, JUNB, JUND, KAT2A, KAT2B, KAT5, KAT6A, KAT7, KCNIP3, KCNK2, KCNK9, KDM1A, KDM3A, KDM3B, KDM4A, KDM4C, KDM5A, KDM5B, KDM6A, KDM6B, KDM7A, KDM8, KIF1B, KITLG, KLF1, KLF10, KLF11, KLF15, KLF17, KLF2, KLF3, KLF4, KLF5, KLF6, KLK1, KLK3, KLK4, KMT2A, KMT2D, KMT2E, KPNA2, KRAS, KRT14, KRT16, KRT8, L1CAM, LAMA4, LAMA5, LAMC1, LARP1, LAS1L, LATS1, LATS2, LCN2, LDB1, LDLR, LEF1, LEP, LEPR, LGALS1, LGALS3, LGR4, LGR5, LHCGR, LHX1, LHX2, LHX3, LIF, LILRB4, LIN28A, LIN9, LIPE, LIPG, LLGL2, LMO2, LMO4, LMX1B, LNX2, LPA, LPL, LRP5, LSM1, LYL1, MACROH2A1, MAFA, MAFB, MAOA, MAP2K1, MAP2K2, MAP2K3, MAP2K4, MAP2K5, MAP2K6, MAP3K1, MAP3K12, MAP3K7, MAP3K8, MAP4K4, MAPK1, MAPK14, MAPK7, MAPK8, MAPK8IP1, MAPK8IP3, MAPK9, MAPKAP1, MAPKAPK3, MAPT, MAT1A, MAVS, MBD1, MBD2, MBD3, MBIP, MBOAT7, MBTD1, MDM4, MECOM, MECP2, MED1, MED13, MED14, MED15, MED24, MEDAG, MEF2A, MEF2C, MEF2D, MEIS2, MEN1, MEOX1, MEOX2, MET, METTL1, MEX3A, MFAP5, MFSD2A, MGAT3, MGP, MIF, MITF, MKI67, MKNK1, MLX, MLXIPL, MMP2, MMP7, MNT, MRTFA, MRTFB, MSTN, MSX1, MSX2, MTA3, MTOR, MVP, MXD1, MYB, MYBBP1A, MYBL2, MYC, MYCL, MYD88, MYF6, MYH9, MYOD1, MYOG, MYRF, MYT1, MZF1, NAA10, NAB2, NAE1, NAMPT, NANOG, NAP1L1, NBEAL2, NCOA1, NCOA2, NCOA3, NCOA4, NCOR1, NCSTN, NDN, NDP, NDRG1, NDST1, NDUFA13, NEDD9, NEIL2, NEK7, NELFA, NELFCD, NELFE, NEO1, NEUROD1, NEUROG2, NEUROG3, NF1, NFASC, NFAT5, NFATC2, NFE2L2, NFIC, NFKB2, NFKBIA, NFYA, NFYB, NFYC, NGF, NGFR, NKX2-1, NKX2-3, NKX6-1, NLGN2, NLRC5, NLRP3, NMNAT1, NMU, NOCT, NOD2, NONO, NOP2, NOS2, NOS3, NOTCH1, NOTCH3, NPC1, NPC2, NPFF, NPM1, NPY2R, NQO1, NR0B2, NR1H2, NR1H3, NR1H4, NR1I2, NR1I3, NR2C2, NR2E1, NR2F2, NR3C1, NR3C2, NR4A1, NR5A1, NR5A2, NRAS, NRG1, NRIP1, NRL, NRP1, NSUN6, NTRK2, NTRK3, NTS, NUDT21, NUMB, NUP155, NUPR1, OGA, OGT, OLFM2, ONECUT1, OSM, OSMR, OTULIN, OTX1, OTX2, P2RX4, P2RY14, P2RY2, PAF1, PAK1, PAK2, PARG, PARP1, PARP14, PARP9, PAX1, PAX2, PAX3, PAX4, PAX6, PAX8, PBRM1, PBX1, PCDH11Y, PCGF6, PCLAF, PCSK9, PCYT1A, PCYT2, PDE3A, PDGFC, PDK1, PDLIM2, PDPK1, PDX1, PDZK1, PDZK1IP1, PEBP1, PELP1, PGF, PGLYRP2, PGR, PHF1, PHF21A, PHLDA1, PHLPP1, PIAS1, PIAS3, PIAS4, PIK3CA, PIK3CG, PIK3R1, PIM1, PIM2, PINK1, PITX1, PITX2, PKD1, PKNOX1, PKNOX2, PLAG1, PLAU, PLAUR, PLCG1, PLCG2, PLCL2, PLD1, PLD2, PLG, PLIN2, PLIN5, PLK1, PLK2, PLK4, PNPLA1, PNPLA2, PNPT1, POLR2A, POLR2M, POMC, POR, POU2F1, POU3F2, POU3F3, POU4F1, POU5F1, PPARA, PPARD, PPARG, PPARGC1A, PPARGC1B, PPIF, PPP3R1, PPP4R3A, PPP4R3B, PPP5C, PRAME, PRDM1, PRDM16, PRDX5, PRKAA1, PRKAA2, PRKAG3, PRKAR2B, PRKCA, PRKCB, PRKCD, PRKCE, PRKCI, PRKCQ, PRKD1, PRKD2, PRKDC, PRKG1, PRKN, PRL, PRLR, PRMT1, PRMT5, PROC, PROCR, PRSS8, PSEN1, PSEN2, PSMC3, PSMD4, PSME3, PTCH1, PTEN, PTF1A, PTGER2, PTGER4, PTGES, PTGIS, PTGS1, PTGS2, PTH, PTK2B, PTN, PTP4A1, PTPN1, PTPN2, PTPRJ, PTX3, PYY, QKI, RABL6, RAC1, RACK1, RAF1, RALB, RAP1GDS1, RARA, RARB, RARG, RARRES2, RASSF1, RASSF6, RAX, RB1, RB1CC1, RBCK1, RBL1, RBL2, RBPJ, RBPJL, RBX1, RC3H1, RCAN1, RDH10, RELA, RELN, REN, REST, RET, RETNLB, RGMB, RGS10, RGS19, RGS2, RGS4, RIGI, RIPK2, RITA1, RNASEH2A, RNASEH2B, RNASEL, RNF17, RNF2, RNF216, RNF31, RNF40, ROCK2, ROR1, ROR2, RORA, RORC, RPL13A, RPS6KA5, RPS6KB1, RPS6KB2, RPSA, RPTOR, RRP1B, RSF1, RSPO1, RSPO3, RUNX1, RUNX3, RXRA, S100A10, S100A11, S100A4, S100A6, S100A8, S100A9, S100B, S1PR2, S1PR4, SALL4, SAMSN1, SASH1, SATB1, SAV1, SBDS, SCAP, SCD, SCP2, SELP, SELPLG, SENP1, SENP2, SENP3, SERPINB2, SERPINE1, SERPINF1, SETDB1, SFN, SFRP4, SFTPA1, SGK1, SGPL1, SH3TC2, SHANK3, SHC1, SHCBP1, SHH, SHOX, SHOX2, SIAH2, SIGLEC8, SIGMAR1, SIM1, SIN3A, SIRT1, SIRT2, SIX2, SIX3, SIX5, SLC13A1, SLC15A4, SLC25A12, SLC25A13, SLC2A3, SLC30A3, SLC30A7, SLC40A1, SLC4A1, SLC5A5, SLC6A4, SLC7A2, SLITRK5, SMAD1, SMAD2, SMAD3, SMAD4, SMAD5, SMAD7, SMARCA2, SMARCA4, SMARCA5, SMARCB1, SMARCC1, SMARCD1, SMARCE1, SMO, SMOC2, SMTNL1, SMYD3, SNAI1, SNCA, SOCS1, SOCS3, SOCS6, SOD1, SOD2, SOST, SOX1, SOX10, SOX17, SOX2, SOX21, SOX3, SOX4, SOX6, SOX7, SOX9, SP1, SP100, SP110, SP2, SP3, SP4, SPARC, SPI1, SPIB, SPRY1, SPRY2, SPZ1, SQSTM1, SRC, SREBF1, SREBF2, SRF, SRSF1, SRSF2, SRSF3, SS18, ST14, STAG2, STAT1, STAT2, STAT3, STAT4, STAT5A, STAT5B, STAT6, STEAP3, STING1, STK11, STK24, STK40, STS, STUB1, SULT1E1, SUMO1, SUMO2, SUMO3, SUPT16H, SUPT20H, SUPT5H, SUV39H1, SUZ12, TAB1, TAC1, TAF4, TAF7L, TAL1, TANK, TASL, TASP1, TBK1, TBX1, TBX2, TCF12, TCF20, TCF3, TCF4, TCF7L1, TCF7L2, TCL1A, TDP2, TEAD1, TEAD2, TEAD4, TENM1, TERF1, TERT, TET1, TET2, TET3, TFAP2A, TFAP2C, TFAP4, TFDP1, TFRC, TG, TGFA, TGFB1, TGFB1I1, TGFB3, TGFBR1, TGFBR2, TGIF1, TGM2, THRA, THRB, THRSP, TIAM1, TICAM1, TIMP3, TLR2, TLR3, TLR4, TLR7, TLR8, TLR9, TLX1, TLX3, TMEM79, TNC, TNF, TNFAIP3, TNFAIP6, TNFAIP8, TNFRSF11A, TNFRSF12A, TNFRSF18, TNFRSF1A, TNFSF10, TNFSF11, TNFSF12, TNFSF13, TNFSF13B, TNFSF14, TNFSF15, TOB1, TOP2B, TOP3A, TP53, TP63, TP73, TPH1, TRADD, TRAF2, TRAF7, TREM1, TREM2, TREX1, TRH, TRIB2, TRIM21, TRIM24, TRIM37, TRIM67, TRPS1, TSC2, TSC22D3, TSPAN33, TSPO, TWIST1, TXN2, TXNIP, TXNRD1, TYMS, UBA1, UBD, UBE3A, UCHL1, UCP1, UPF2, URI1, USF1, USP22, USP28, USP4, UXT, VAMP7, VCAN, VCP, VDR, VEGFA, VEGFB, VTN, WAC, WBP2, WLS, WNT1, WNT3A, WNT4, WTAP, WWTR1, YAF2, YAP1, YBX3, YEATS4, YY1, ZBTB10, ZBTB16, ZBTB17, ZBTB20, ZBTB48, ZC3H12A, ZC3H12C, ZEB1, ZEB2, ZFHX3, ZFP36, ZFP57, ZFP91, ZFPM1, ZIC2, ZIC3, ZMPSTE24, ZNF217, ZNF281, ZNF395, ZNF503, ZXDC

Column: 41420_2022_1165_MOESM2_ESM.xlsx-LLL12B_Upstream-2000-2022_QIAGEN_All_rights_reserved
Caption: The effects of pStat3 inhibition on in vitro ADM were studied using LLL1**2**  Supplemental Table 3
Genes (1265): ABCA1, ABCB4, ABCC4, ACACA, ACOX1, ACSL3, ACSL4, ACSS2, ACTL6A, ACVR1B, ADAM10, ADAM12, ADAM17, ADAMTS12, ADAMTS18, ADCYAP1, ADCYAP1R1, ADIPOQ, ADIPOR2, ADRA1A, ADRA1B, ADRA1D, ADRA2B, ADRB3, AEBP1, AFF1, AGPAT2, AGRP, AGT, AGTR1, AHCY, AHR, AIP, AKIRIN2, AKR1B1, AKT1, ALB, ALDH1A2, ALDH2, ALDH3A2, ALK, ALOX15, ALOX15B, ALOX5, AMER1, ANG, ANGPT1, ANGPT2, ANGPTL3, ANGPTL4, ANGPTL8, ANKRD42, ANKS6, ANLN, ANPEP, ANXA2, ANXA5, APC, APLN, APOE, APP, AQP5, AR, AREG, ARG1, ARHGAP21, ARID1A, ARNT, ARNT2, ARRB2, ASCL1, ASF1A, ASGR2, ASXL1, ASXL2, ATF2, ATF3, ATF4, ATF6, ATF7, ATG7, ATIC, ATM, ATOH1, ATP2B2, ATP5IF1, ATP8A2, AURKB, AVP, B3GNT2, B4GALT6, BACH1, BAG1, BAG4, BCL11B, BCL6, BCO2, BDNF, BHLHA15, BHLHE40, BID, BLNK, BLVRA, BMAL1, BMP10, BMP15, BMP2, BMP4, BMP6, BMP7, BMPR2, BNIP3L, BRCA1, BRD2, BRD4, BRD7, BRMS1, BSCL2, BTG2, BTK, BTRC, C3, C3AR1, C5, CALCA, CAMK2A, CAMK2D, CAMK4, CAMP, CAPN3, CARD9, CASP1, CASR, CASZ1, CAT, CAV1, CAVIN1, CBFA2T2, CBL, CBLB, CBLC, CBX5, CCK, CCKBR, CCL2, CCN1, CCN5, CCNC, CCND1, CCR2, CCR5, CCRL2, CD14, CD163, CD200, CD200R1, CD274, CD300LD, CD300LF, CD36, CD38, CD40, CD40LG, CD44, CDC73, CDH1, CDK19, CDK5R2, CDK8, CDK9, CDKN1A, CDKN2A, CDR2, CDX1, CDX2, CEACAM1, CEBPA, CEBPB, CEBPE, CELA1, CERS2, CETP, CFB, CFLAR, CFTR, CGA, CGAS, CHADL, CHD1, CHD4, CHD7, CHEK2, CHRNA7, CHUK, CIC, CIDEC, CIP2A, CISH, CITED2, CKAP2L, CLDN6, CLDN7, CLEC10A, CLEC14A, CLEC4E, CLEC4G, CLEC7A, CLOCK, CMKLR1, CNOT3, CNR1, CNTF, COCH, COL18A1, COMMD1, COP1, COPS5, CORT, CR1L, CRBN, CREB1, CREBBP, CREM, CRH, CRHR2, CRKL, CSF1, CSF1R, CSF2, CSF2RA, CSF2RB, CSF3, CSHL1, CST5, CTCF, CTNNB1, CTSG, CTSK, CX3CL1, CXCL1, CXCL10, CXCL8, CXCR2, CYB561A3, CYB5R4, CYP19A1, CYP1A1, CYP27B1, CYP2C9, CYP2E1, CYP3A4, CYP4F2, CYP7A1, DACH1, DAZ2, DBH, DBP, DCN, DDIT3, DES, DGAT1, DGAT2, DHTKD1, DICER1, DIO2, DIO3, DIRAS3, DKK1, DLL3, DLL4, DLST, DMAP1, DNASE2, DNMT1, DNMT3A, DNMT3B, DOCK2, DOCK8, DRD2, DRD5, DUSP1, DUSP14, DUSP4, DUSP5, DYSF, E2F1, E2F3, E2F4, ECSIT, EDN1, EFNA2, EFNA3, EFNA4, EFNA5, EGF, EGFR, EGLN1, EGR1, EGR2, EGR4, EHD2, EHF, EHHADH, EHMT1, EHMT2, EIF2A, EIF2AK1, EIF2AK2, EIF2AK3, EIF2AK4, EIF2B5, EIF2S1, EIF4A1, EIF4E, EIF4EBP2, EIF4G2, ELANE, ELAVL1, ELF2, ELF4, ELK1, ELK4, ELOVL3, ELOVL5, ENPP2, EOMES, EP300, EP400, EPAS1, EPCAM, EPHB4, EPO, EPOR, ERBB2, ERBB3, ERBB4, ERCC2, EREG, ERG, ESR1, ESR2, ESRRA, ESRRB, ESRRG, ETS1, ETS2, ETV1, ETV4, ETV5, ETV6, EWSR1, EZH2, F2, F2R, F2RL1, F7, FABP4, FAS, FASN, FBXL5, FBXO22, FBXO32, FDFT1, FECH, FFAR1, FFAR2, FFAR3, FGF1, FGF10, FGF19, FGF2, FGF21, FGF4, FGF9, FGFR2, FKBP10, FKBP5, FLI1, FLT3, FMO3, FMR1, FNDC5, FOS, FOSL1, FOSL2, FOXA1, FOXA2, FOXA3, FOXC1, FOXC2, FOXG1, FOXL2, FOXM1, FOXO1, FOXO3, FOXO4, FSHB, FSHR, FST, FTO, FUT8, FYN, GAB2, GABPA, GADD45GIP1, GALNT14, GALNT6, GAS2L3, GAST, GATA1, GATA2, GATA3, GATA4, GATA6, GATAD2B, GCK, GCLM, GDF11, GDF2, GDF9, GDNF, GFER, GFI1, GGT1, GHR, GHRL, GHSR, GIP, GLI1, GLI3, GMNN, GNA11, GNA14, GNA15, GNAQ, GNAS, GNL1, GNRH1, GON4L, GPAM, GPAT3, GPC1, GPD1, GPER1, GPR183, GPR37, GPRC6A, GPS2, GPX1, GRB10, GRB2, GRIN1, GRIN3A, GRIP1, GRK5, GRM1, GRN, GRP, GSK3B, GSR, GSTK1, GSTP1, GZMB, H1-2, H1-6, H2AZ1, H3C6, HAND1, HAND2, HBB, HCRT, HDAC1, HDAC2, HDAC3, HDAC4, HFE, HGF, HHEX, HIC1, HIF1A, HINT2, HIP1, HIPK1, HIPK2, HIRA, HLF, HLX, HMGB1, HMGXB4, HMOX1, HNF1A, HNF1B, HNF4A, HNRNPK, HOXA10, HOXA13, HOXA3, HOXA7, HOXA9, HOXB13, HOXC8, HP, HRAS, HSD11B1, HSD17B4, HSF1, HSP90AA1, HSPB1, HTR2A, HTT, HUWE1, ID1, ID2, ID3, IDH1, IDO1, IFI16, IFIH1, IFNAR1, IFNB1, IFNG, IFNLR1, IGF1, IGF1R, IGF2, IGF2BP1, IGFBP2, IHH, IKBKB, IKBKE, IKBKG, IKZF1, IKZF3, IL10, IL10RA, IL11RA, IL13, IL15, IL15RA, IL17A, IL17D, IL17F, IL17RA, IL17RC, IL18, IL1A, IL1B, IL2, IL21, IL22, IL24, IL25, IL27, IL2RB, IL2RG, IL3, IL33, IL36A, IL37, IL4, IL4R, IL5, IL6, IL6ST, IL7, IL7R, IL9R, ILF3, INHA, INHBB, INPP4B, INPP5D, INS, INSIG1, INSR, IRAK1BP1, IRAK4, IRF2BP1, IRF5, IRF6, IRF7, IRF8, IRS1, ISL1, ISLR, ITGA6, ITGAM, ITGB1, ITGB4, ITK, ITPRID2, JAG1, JAK1, JAK2, JAK3, JUN, JUNB, JUND, KAT2A, KCNE3, KDM1A, KDM3B, KDM4C, KDM5B, KDM6A, KDM8, KDR, KEAP1, KIT, KITLG, KLF1, KLF14, KLF15, KLF2, KLF4, KLF5, KLHL40, KLK3, KLK4, KLRC1, KMT2A, KNG1, KRAS, KRT17, KRT18, KRT8, LAMA4, LAMP2, LAS1L, LATS1, LATS2, LBP, LCK, LCN2, LDB1, LDLR, LEP, LEPR, LETMD1, LGALS3, LGR4, LHCGR, LHX1, LHX2, LIF, LILRB3, LIN9, LIPE, LLGL2, LMO2, LPAR1, LPAR2, LPL, LRP1, LRP5, LRP6, LRRC8C, LY6E, LY6K, LYL1, MAD1L1, MADD, MAFA, MAFB, MAFF, MAFG, MAFK, MAP1LC3B, MAP2K1, MAP2K2, MAP2K5, MAP3K1, MAP3K2, MAP3K5, MAP3K7, MAP3K8, MAPK1, MAPK10, MAPK11, MAPK14, MAPK15, MAPK3, MAPK7, MAPK8, MAPK9, MAPKAPK2, MAPT, MARK2, MAT1A, MAX, MBD3, MBOAT7, MBTD1, MDGA2, MDK, MDM2, MED1, MED12, MED13, MED13L, MED14, MEDAG, MEF2C, MEF2D, MEN1, MERTK, MET, MEX3A, MFAP5, MFN2, MFSD2A, MGAT3, MGLL, MIF, MKNK1, MNT, MOAP1, MOG, MPZ, MRTFA, MRTFB, MST1, MST1R, MTBP, MTOR, MTTP, MUC1, MUC2, MXD1, MYB, MYC, MYCL, MYCN, MYD88, MYF6, MYOC, MYOD1, MYOF, MYOG, MYRF, N4BP1, NAB1, NAE1, NAMPT, NAP1L1, NCF4, NCOA2, NCOA3, NCOA4, NCOA5, NCOR1, NCOR2, NCSTN, NDP, NEDD9, NEFL, NEIL2, NEK6, NEK7, NEUROD1, NEUROG1, NFAT5, NFATC2, NFE2L2, NFKB1, NFKB2, NFKBIA, NFKBIE, NFKBIZ, NFU1, NFYA, NGF, NGFR, NGLY1, NHLH2, NIPBL, NKX2-1, NKX2-3, NKX3-1, NLRP3, NLRP6, NMI, NMU, NOCT, NOLC1, NOP2, NOS1, NOS2, NOS3, NOSTRIN, NOTCH1, NOTCH2, NPC1, NPM1, NPY, NPY2R, NQO1, NR0B1, NR0B2, NR1D2, NR1H2, NR1H3, NR1H4, NR1I2, NR1I3, NR3C1, NR3C2, NR4A1, NR4A3, NR5A1, NR5A2, NRAS, NRG1, NRIP1, NSD2, NSUN6, NT5E, NTN1, NUDT16L1, NUP155, NUPR1, OGA, OGT, ONECUT2, OSM, OSMR, OTX2, P2RY2, PA2G4, PADI2, PAK2, PANX1, PARP1, PARP2, PAX1, PAX3, PAX8, PCDH11Y, PCK1, PCK2, PCSK9, PCYT1A, PDCD10, PDCD4, PDE1C, PDGFC, PDK2, PDLIM2, PDX1, PDYN, PEBP1, PECAM1, PELP1, PEMT, PEX14, PF4, PGF, PGR, PHF12, PIAS2, PIK3CA, PIK3CB, PIK3R1, PKD1, PKM, PLA2G2E, PLA2G4A, PLA2G5, PLA2G6, PLAGL1, PLAGL2, PLAU, PLD1, PLEC, PLIN2, PLIN5, PLK2, PMEPA1, PML, PNPLA1, PNPLA2, PNPT1, POLR2M, POMC, PON2, POR, POU2F1, POU5F1, PPARA, PPARD, PPARG, PPARGC1A, PPARGC1B, PPIF, PPP1CC, PPP1R14B, PPP1R15B, PPP5C, PPRC1, PRCP, PRDM1, PRDX1, PRDX2, PRKAA1, PRKAA2, PRKACA, PRKAG3, PRKCA, PRKCD, PRKCE, PRKCI, PRKD1, PRKD2, PRKDC, PRL, PRLR, PRMT1, PRMT5, PROC, PROCR, PROK1, PROKR2, PROX1, PRTN3, PSEN1, PSEN2, PSMB11, PSMD4, PTEN, PTGDS, PTGER1, PTGER2, PTGES3, PTGIS, PTGS1, PTGS2, PTH, PTPA, PTPN1, PTPN11, PTPN2, PTPRG, PTPRJ, PTPRR, PTX3, PYCARD, QRFP, RAC1, RACK1, RAF1, RAG2, RALBP1, RANBP9, RAPGEF3, RARA, RARB, RARG, RARRES2, RASSF1, RB1, RBPJ, RBPJL, RCAN1, REG3A, REL, RELA, REN, REST, RET, RETN, RETNLB, REV1, RHO, RHOC, RIPK2, RNF138, RNF144B, RNF20, RNF31, RNF40, ROR1, RORA, RORC, RPL13A, RPL22, RPS6KA5, RPSA, RRM2B, RSPO3, RUNX1, RUNX3, RUVBL1, RXFP2, RXRA, RXRB, RYR2, RYR3, S100A10, S100A6, S100A8, S100A9, S100P, S1PR2, S1PR4, SAFB, SAMD4A, SAMSN1, SASH1, SATB1, SATB2, SAV1, SCAP, SCD, SCLY, SDC4, SELE, SELENOS, SELP, SENP1, SENP3, SENP8, SERPINB2, SERPINE2, SERPINF1, SERTAD2, SFRP4, SFTPA1, SGK1, SH2B1, SH2D5, SH3TC2, SHC1, SHH, SI, SIGLEC8, SIM1, SIN3A, SIN3B, SIRT1, SIRT3, SLC10A1, SLC18A3, SLC19A1, SLC25A13, SLC27A2, SLC29A1, SLC2A1, SLC2A2, SLC32A1, SLC39A14, SLC39A4, SLC40A1, SLC5A8, SLC6A4, SLC9A3, SMAD2, SMAD3, SMAD4, SMAD7, SMARCA4, SMARCA5, SMARCB1, SMARCD1, SMYD3, SNAI1, SNAI2, SNCA, SOCS1, SOCS3, SOCS6, SOD1, SOD2, SOD3, SOX1, SOX2, SOX3, SOX4, SOX7, SOX9, SP1, SP3, SP4, SPARC, SPHK1, SPP1, SQSTM1, SRA1, SRC, SRD5A2, SREBF1, SREBF2, SRF, SRSF3, SS18, ST6GAL1, STAT1, STAT3, STAT4, STAT5A, STAT5B, STAT6, STIM1, STING1, STK11, STK3, STK40, STS, STUB1, SULT1E1, SUMO1, SUMO2, SUMO3, SYK, TAC1, TADA3, TAF1, TAF4, TAF4B, TBC1D4, TBK1, TBX2, TBX5, TCF12, TCF20, TCF3, TCF4, TCF7L1, TCF7L2, TCL1A, TEAD4, TENM1, TERT, TET1, TET2, TF, TFAM, TFAP2A, TFAP2B, TFAP2C, TFAP2E, TFCP2L1, TFF2, TFPI2, TFRC, TGFA, TGFB1, TGFB1I1, TGFB2, TGFBR1, TGFBR2, THBD, THOC1, THPO, THRA, THRB, TICAM1, TINCR, TLR2, TLR3, TLR4, TLR5, TLR6, TLR7, TLR9, TNF, TNFAIP3, TNFAIP8, TNFRSF17, TNFRSF1A, TNFSF10, TNFSF11, TNFSF12, TNFSF13B, TNFSF14, TOPORS, TP53, TP53INP1, TP63, TP73, TPH1, TRAF2, TRAF6, TREM1, TREM2, TRIM21, TRIM24, TRIM6-TRIM34, TRPC1, TRPM8, TRPS1, TRPV1, TRPV4, TRPV5, TSC1, TSC2, TSC22D3, TSHZ3, TSPAN33, TUG1, TWIST1, TWNK, TXNIP, TXNRD1, TYK2, TYR, UACA, UBE2I, UBE3A, UCHL3, UCN, UCP1, UCP2, UGDH, UGT2B15, UGT2B17, UHRF2, UPP1, USF1, USP19, USP7, UTP3, UXT, VAV1, VAV3, VCAN, VDR, VEGFA, VEGFB, VEGFC, VEGFD, VHL, VIP, WDR77, WDTC1, WLS, WNT1, WNT3A, WNT5A, WT1, WTAP, WWOX, WWTR1, XDH, XIAP, YAP1, YBX1, YY1, ZBED6, ZBTB10, ZBTB16, ZBTB17, ZBTB18, ZBTB20, ZBTB33, ZC3H12A, ZEB1, ZFP36, ZFP91, ZFPM2, ZIC1, ZIC3, ZMPSTE24, ZNF106, ZNF217, ZNF281

Column: 41420_2022_1165_MOESM2_ESM.xlsx-LLL12B_Upstream-Unnamed_9
Caption: The effects of pStat3 inhibition on in vitro ADM were studied using LLL1**2**  Supplemental Table 3
Genes (21): ASXL1, BACH1, CDKN2A, CDX1, ECSIT, ESRRA, FLI1, FOS, GATA2, HDAC1, HNF1A, KDM5B, MED1, MRTFB, MYB, NUPR1, RUNX3, STAT3, TP63, TRIM24, ZNF281
